Paper: PMC10452928
Source: Rummagene, which extracts columns of genes from supplementary tables. Genes are given as human symbols even where the study used another organism, and not in the table's order.

Column: v1.xml--Unnamed_0
Genes (14): FLT3 KIT ROS1 TEK EGFR ALK SRC AXL BRAF ERBB2 MET RET KDR PDGFRB
